Source: Rummagene, which extracts columns of genes from supplementary tables. Genes are given as human symbols even where the study used another organism, and not in the table's order.

Genes (575): ABCA3 ABHD17B ACO2 ACOT7 ACSS3 ACTB ACTL6B ACTR10 ACTR1A ADAM23 AHNAK AJAP1 AKAP13 AKIRIN2 AKR1C3 ALAS1 ALDOA ALOX15B AMPH AMZ2 ANGPT1 ANK2 ANKMY2 ANKRD12 ANKRD36 ANKS1B ANXA1 ANXA6 AP2A2 AP2M1 AP2S1 APLNR APLP2 APOC1 APOO AREL1 ARHGEF9 ARMCX2 ASIC2 ASNS ATP1A1 ATP1A3 ATP5F1A ATP5F1B ATP5F1C ATP5MC3 ATP5PB ATP6AP1 ATP6V0B ATP6V0D1 ATP6V0E2 ATP6V1B2 ATP6V1D ATP6V1E1 ATP6V1G2 ATP6V1H ATP8A2 ATRNL1 B4GALT6 BABAM1 BASP1 BBOX1 BBS7 BBX BCAS2 BCCIP BCL6 BDNF BEX1 BEX4 BGN BLVRB BRCA1 BRD9 BSN BZW1 CA10 CA4 CACNA2D3 CACNG2 CADPS CALB1 CALY CAMK2B CAMK4 CAPRIN2 CARTPT CASD1 CBX4 CCAR2 CCK CCT2 CCT7 CD163 CD200 CD44 CDC123 CDC37 CDC42 CDH8 CDK5 CDK5R1 CDK5R2 CEBPD CEP170B CEP97 CFI CHGA CHGB CHMP2A CHN1 CISD1 CLSTN2 CLTA CNTRL COPG1 COPS3 COPS5 COX6B1 COX7B CP CRH CRLF1 CRMP1 CRY2 CRYM DAAM1 DCHS1 DCTN2 DDX1 DDX25 DHCR24 DHRS11 DHRS7B DLD DLG3 DLGAP1 DNAJC6 DNM1 DOCK3 DRC11 DTNA DYNC1I1 DYNLL1 EAPP ECM2 EEF1A2 EFEMP1 EFHC2 EGFR EHD3 EHMT1 EIF1 EIF2B3 EIPR1 ELAVL2 ELAVL3 ELMO1 ELOVL4 EMC3 ENC1 ENO2 EP300 EPHA4 ERBIN ERC2 ERCC3 ERF ESF1 FABP3 FAM107A FAM120A FAM162A FAM216A FAR2 FGF12 FGF9 FHL2 FHOD3 FIBP FIS1 FLRT1 FMO2 FOXJ1 FSD1 GABARAPL1 GABBR2 GABRA3 GABRD GABRG2 GAD1 GAP43 GAS7 GASK1B GDPD2 GFAP GGA3 GHITM GLO1 GLOD4 GLRB GLRX GLS2 GMPR GNG12 GNG3 GOLIM4 GOT1 GPI GPR22 GPRASP1 GRAMD2B GREM2 GRIA1 GRIN2B GRIP1 GRP HAGH HCCS HDGF HIF3A HMGCR HOMER1 HOOK1 HPRT1 HRK HSP90AB1 HSP90B1 HSPA12A HSPB8 ID3 ID4 IDH3A IFI6 ILKAP IMMT INA INSIG2 ITFG1 ITFG2 ITGB4 ITPRID2 JOSD1 JPT1 KAT6B KBTBD11 KCNG1 KCNK1 KDM1A KDM5A KHSRP KIAA0513 KIFAP3 KLC1 KLF15 KRR1 L1CAM LAMP5 LDB1 LDB2 LETMD1 LILRA4 LIN7A LPP LRRC49 LSM4 LTBP1 LTF MADD MAGED1 MAGEL2 MAOB MAP2K1 MAP2K4 MAP3K9 MAPK9 MAST3 MCAT MDH1 MDH2 ME3 MED13L MEST MICAL2 MICU1 MINK1 MKKS MLLT11 MMADHC MOAP1 MPV17 MRPL15 MSL2 MTHFR MTSS2 MTX2 MYL12B MYT1L NAP1L2 NAP1L3 NAV2 NCALD NDRG3 NDRG4 NDUFA1 NDUFA10 NDUFA9 NDUFAB1 NDUFS3 NDUFV1 NECAP1 NEFH NEFM NELL1 NELL2 NETO2 NFIC NFKBIA NFU1 NHP2 NIT2 NMNAT2 NOVA1 NOVA2 NPTX1 NRBF2 NRGN NRIP3 NRN1 NRXN3 NSF NSG1 NSG2 NSUN6 NUDT11 NUDT2 NUP93 NUPR1 NVL OPA1 OPCML OSBP2 OSBPL11 OXCT1 P2RX5 P4HTM PABPC3 PAK3 PALLD PARK7 PAX6 PBXIP1 PCLO PCSK1 PCSK2 PCYOX1L PDCD6 PDE1A PEBP1 PEG3 PFDN2 PFDN5 PFKM PGAP4 PGF PGK1 PHEX PHF24 PHYHIP PI4KA PIN1 PITRM1 PLA2G7 PLAGL1 PLD3 PLEKHB2 PLK2 PLSCR4 PLTP PLXNB2 PNMA8A PNPLA3 PPFIA4 PPIA PPIB PPM1H PPP2CA PPP2R1A PPP3CB PPP3R1 PRDX1 PRKCZ PRPF38B PRR3 PSMA5 PSMB3 PSMB4 PSMB5 PSMB6 PSMC3 PSMC5 PSMD1 PSMD12 PSMD13 PSMD4 PSMD8 PSMG1 PTPN3 PTPRN PTPRR PTRH2 PTS RAB11FIP3 RAD51C RALYL RAP1GDS1 RASGRP1 RASL12 RASSF8 RBFOX1 RBX1 RCAN2 REEP1 REPS2 RFK RFX2 RFX4 RGS4 RGS7 RHOB RIT2 RNF19A RNF25 RNMT ROBO3 RPA2 RPH3A RPN1 RPP40 RPS6KC1 RTN3 RTRAF S100A11 SCAMP5 SCD5 SCG2 SCG5 SCN2B SCN3B SECISBP2L SEH1L SEMA6A SERPINB6 SERPINI1 SEZ6L2 SF3B5 SH3GL2 SH3GL3 SHOC2 SKI SLC12A5 SLC14A1 SLC16A6 SLC1A3 SLC1A6 SLC25A11 SLC25A12 SLC25A4 SLC35E1 SLC7A2 SLC9A6 SLIRP SLIT1 SNAP25 SNAP91 SNCB SNRPD1 SNU13 SNX10 SOD1 SORBS1 SOX9 SPINT2 SPOCK1 SRD5A1 SREK1IP1 SRRM2 SST STMN2 STMN4 STOML2 STON1 STRAP STX1A STX8 STXBP1 SULT4A1 SUSD4 SV2A SV2B SYN1 SYN2 SYN3 SYNC SYNGR3 SYP SYT1 SYT13 SYT5 TAB2 TAC1 TAGLN3 TALDO1 TBL1X TERF2IP TGFB1I1 TGFBR3 THY1 TLR5 TMEM158 TMEM176A TMEM70 TNPO1 TNPO2 TOB2 TOLLIP TOMM20 TOMM70 TRIM22 TRIM23 TRIM36 TRIM38 TRPS1 TSPAN13 TSPAN7 TTC1 TTC19 TUBA1C TUBA4A TUBB TUBB2A TUBB4A TUBB4B TUBG1 U2AF2 UBC UBE2M UBE2N UBE2V2 UBFD1 UCHL1 UNC13A UQCR10 UQCRC1 USP39 VCAN VDAC1 VSNL1 WAS WDR46 WDR47 WDR7 WDR70 WDR82 WFDC1 WIF1 WWTR1 XRCC6 YAP1 YWHAH YWHAZ ZBTB7A ZFC3H1 ZFP36L1 ZNF623
Column: Table_1.xlsx-Sheet1-Supplementary_Table_1
Caption: The number of DE genes with p<**1**  Click here for additional data file

Paper: PMC6344412
